Paper: PMC5660056
Source: Rummagene, which extracts columns of genes from supplementary tables. Genes are given as human symbols even where the study used another organism, and not in the table's order.

Column: fonc-07-00248.nxml--Protein
Caption: the studies find associations with DCIS recurrence that are not validated by others (Table **2**)  Summary of results of IHC studies of ductal carcinoma in situ (DCIS) recurrence reviewed in Lari and Kuerer (131)COX2Ki67HER2ERPRp53p16Bcl-2CD10Cyclin D1Cyclin Ap21p27EGFRHER3HER4VEGFMYCSurvivinARSPARCCyclin E
Genes (12): ERBB2, ERBB4, MME, TCEAL1, ERBB3, SPARC, MYC, MT-CO2, VEGFA, AR, EGFR, BCL2
